Paper: PMC7105294
Source: Rummagene, which extracts columns of genes from supplementary tables. Genes are given as human symbols even where the study used another organism, and not in the table's order.

Column: ppat.1008447.s003.docx-0-Protein_Name
Caption: Ubr2, and Dzip3, which were up-regulated (Fig 5B, left and bottom panels; S2 Table, **S3 Table**)  List of SUMO2-associated proteins in the presence of EBNA1 identified by Mass Spectrum analysis with significantly difference (≥ 2 fold).(DOCX)  Click here for additional data file
Genes (416): AASDHPPT, ACADM, ACTN3, AK2, AKR1B1, ALDH5A1, ALDH7A1, ALDOA, ANKRD26, AP1B1, APEX1, API5, ARL8A, ARPC1A, ATIC, ATP2A2, ATP2A3, ATP5F1C, ATP5F1D, ATP5PB, ATP5PD, ATP6V1E1, BABAM2, BAG6, BANF1, BCLAF1, BLK, BLMH, BRWD3, BUB3, BYSL, BZW2, CA2, CALR, CAMTA1, CANX, CAPRIN1, CAPZB, CARM1, CBX1, CBX3, CCAR2, CCDC28A, CDK17, CDK5, CDKN2A, CENPF, CENPH, CEP126, CFAP20, CHAMP1, CHCHD3, CHD3, CHD4, CHD5, CKB, CKMT1A, CLASP1, CLIC4, CLNS1A, CLTCL1, CNN2, COPB2, COPS2, CPLX1, CPOX, CPSF1, CRABP2, CRISPLD2, CRKL, CROCC, CS, CSDE1, CSNK2A3, CSTB, CSTF2, CTSD, CUL1, CUTA, CYFIP1, CYP51A1, DCXR, DDTL, DDX19A, DDX23, DDX39B, DHCR7, DHX9, DIAPH1, DIMT1, DLAT, DLST, DNAJC25, DNAJC7, DNM3, DNMT1, DRAP1, DRC11L, DRG2, DUT, DZIP3, ECHS1, ECPAS, EEF1B2, EFTUD2, EIF2A, EIF3D, EIF3H, EIF3M, EIF4G1, EIF4G2, EIF4H, EIF6, ELOB, EPRS1, ERH, ERP29, ETFB, EVC2, EZR, FANCI, FARSA, FARSB, FEN1, FER1L5, FGFR1, FH, FIS1, FKBP3, FLII, FLNB, FLNC, FSCN1, FUBP3, FUS, GAPVD1, GGCT, GIPC1, GIPC2, GIT1, GLMN, GLRX3, GLTP, GLUD1, GNB2, GOLT1B, GOT1, GPS1, GRB2, GRIN2C, GSTM2, GSTP1, GTF2A1, HAT1, HDDC2, HDGF, HEBP2, HK1, HNRNPA3, HRNR, HSD17B10, HSD17B11, HSP90B1, HSPA1L, HSPBP1, HSPE1, HYOU1, IARS2, IDE, IER5, IPO8, ISOC1, ISYNA1, KATNAL2, KBTBD3, KCND3, KEAP1, KIF11, KPNA2, KRT13, KRT15, KRT19, KRT74, KRT76, KRT79, LAMP1, LAMP2, LAMTOR1, LAP3, LDHA, LDHAL6B, LONP1, LPGAT1, LSM2, LUC7L, MAGEF1, MAGOHB, MAK, MAN2A1, MANF, MAOA, MAPRE1, MDH1, MOB1A, MORC4, MRI1, MRPL12, MRPL21, MRPL4, MRPL49, MRPS23, MTAP, MTHFD1L, MTPAP, MTPN, MTREX, MYH11, MYL12A, MYO1D, NAA25, NAMPT, NCBP1, NDUFA5, NDUFB10, NDUFS1, NDUFS3, NEDD8, NFATC2IP, NIPSNAP1, NME1, NME2, NMT1, NOP2, NSF, NUDT5, NUP188, NUP62, ORC4, OSBPL11, OSBPL8, OSTF1, P3H1, PAAF1, PAFAH1B2, PAPOLA, PARK7, PCBP1, PCDHB6, PDCD6IP, PDHA1, PDHA2, PDHB, PDLIM1, PDXK, PEBP1, PFDN5, PGM3, PGP, PHAX, PITPNM2, PLIN3, POLD1, PPAT, PPME1, PPP2CA, PRDX1, PRDX5, PRIM1, PRKAR1A, PRKCSH, PROCR, PRPF19, PRPF40A, PRPSAP2, PSMA2, PSMA3, PSMA5, PSMB2, PSMB5, PSMB6, PSMC3, PSMD11, PSMD12, PSMD13, PSMD14, PSMD6, PSME1, PSME2, PUF60, PWP1, PYCR3, PYGM, RAB14, RAB5C, RAB7A, RAD23B, RANGAP1, RAP1A, RASAL1, RBM17, RBM3, RBMX, RCC1, RGPD1, RHOA, RPL10A, RPL15, RPL18, RPL23A, RPL26L1, RPL35, RPL38, RPL3L, RPN2, RPS19, RPS21, RPS28, RTL1, SAAL1, SAE1, SAR1A, SCLY, SEC63, SEL1L3, SEPHS1, SERBP1, SET, SETX, SF1, SF3A1, SGTA, SLC25A13, SMC1B, SNRNP70, SNRPA, SNRPA1, SNRPD3, SNTB2, SNX3, SORD, SP140L, SRP68, SRP72, SRSF3, SSR1, ST13, STON2, STUB1, STYXL1, SUB1, SUGT1, SYAP1, TACO1, TAGLN2, TBC1D32, TBCA, TCEA1, TDRD5, TFG, TICAM1, TIPE1, TJP2, TKT, TLN2, TMC2, TMED2, TMEM109, TMEM236, TMEM33, TMTC3, TNPO3, TOMM34, TOMM40, TPD52L2, TPI1, TPM1, TPM4, TPR, TPRKB, TRIM35, TSHB, TSN, TTC4, TUBA1B, TUBB8, TXN, TXNDC5, TXNL1, U2AF2, UBA2, UBE2D2, UBE2K, UBE2N, UBE2O, UBR2, UBXN1, UCHL5, USP10, USP14, USP5, VAC14, VCL, VDAC2, VDAC3, VPS13B, VPS35, VRK1, WDR72, XPNPEP3, XPO1, YWHAB, YWHAH, ZBTB2, ZC3H15, ZNF304, ZNF782

Column: ppat.1008447.s002.docx-0-Protein_Name
Caption: STUB1, USP10, Ubr2, and Dzip3, which were up-regulated (Fig 5B, left and bottom panels; **S2 Table**)  List of SUMO1-associated proteins in the presence of EBNA1 identified by Mass Spectrum analysis with significantly difference (≥ 2 fold).(DOCX)  Click here for additional data file
Genes (108): ABCC9, ACTB, AHCY, ALDH18A1, ATP5F1B, CAD, CANX, CCT2, CCT3, CCT6A, CCT7, CCT8, CLTC, DDOST, DDX17, DDX39A, DHX9, DPM1, ECHS1, EEF1A1, EEF1G, EIF4A1, ENO1, EZR, G3BP1, GSTP1, GTF2I, H1-6, H2AC4, H2BC3, HNRNPC, HNRNPD, HNRNPF, HNRNPH1, HNRNPK, HNRNPM, HSP90AA1, HSP90AB1, HSPA5, HSPA9, HSPB1, ILF2, KPNB1, KRT1, KRT10, KRT2, KRT6A, LDHB, LRRC59, MATR3, MCM3, MDH2, MTHFD1, NDUFB9, NONO, NUCLEOLIN, PA2G4, PCBP2, PDHB, PDIA4, PDIA6, PHB1, PKM, PPIB, PPP1CC, PRDX3, RANBP2, RANGAP1, RIMBP2, RPL11, RPL12, RPL18, RPL24, RPL27A, RPL6, RPL7, RPL7A, RPL8, RPLP0, RPS16, RPS18, RPS2, RPS3, RPS3A, RPS4X, RPS5, RPS8, RPS9, RPSA, SF3B1, SLC25A3, SLC25A5, SND1, SSRP1, SUMO1, SUMO2, TALDO1, TARS1, TKT, TMEM109, TP53, TRIM28, TUBA1A, TUBB4A, TUFM, UBA1, VIM, YWHAE

Column: ppat.1008447.s004.docx-0-Protein_Name
Caption: or SIM3 or both deleted mutants in HEK293 cells, followed by mass spectrum analysis (**S4 Table**)  List of EBNA1SIM-associated proteins identified by Mass Spectrum analysis with significantly difference (≥ 2 fold).(DOCX)  Click here for additional data file
Genes (158): AAAS, ABCC9, ABCD3, ACAT2, ACSL3, ACTB, ACTR1B, ADD1, ADH5, ADSL, AGPS, AIMP1, ALB, ALYREF, ARPC2, ATP5PB, BCCIP, C1QBP, C4A, CBX3, CHCHD2, CLUH, CPNE2, CSNK2A1, CUL1, CUL4A, DBT, DCD, DDX50, DHCR7, DNAAF5, EFTUD2, EIF2S3, EIF3B, EIF3C, EIF3E, EIF3M, EPB41, ESRRA, FAF2, FBL, FBXO46, FLNA, FLNC, FSCN1, FTSJ3, GANAB, GLS, GNAT3, GRHPR, GSTM3, H1-10, HADHB, HAT1, HSPA8, IPO5, ITPR3, KRT9, LRRC40, LYN, MAML2, MAP3K1, MCM2, MCTS1, MRS2, MTREX, MYO1B, NAA50, NAMPT, NARS1, NCAPD2, NDUFS1, NUP37, NUP85, NXF1, PABPC1, PAICS, PALLD, PDCD6IP, PDHA1, PFAS, PFKL, PGBD4, PGD, PGRMC1, PHB1, PI4KB, PNO1, PPP1CA, PRDX1, PRDX3, PRDX6, PRIM2, PRKDC, PRMT5, PRPF8, PSMD1, PSMD10, PSMG1, RAB13, RAB15, RAB1A, RAB21, RAB35, RAB6A, RAB7A, RARS1, RBM39, RPL10A, RPL13A, RPL17, RPL27, RPL27A, RPL28, RPL35, RPL35A, RPS12, RPS19, RPS26, RPS3, RPS5, RPS8, RRAGA, RRP12, RSL1D1, SDHB, SF3B1, SIPA1, SLC25A1, SMC4, SMCHD1, SND1, SNRPE, SPECC1, SPR, SPTBN4, SRP14, SRP68, SRP72, SRRT, STK26, STOML2, STRAP, STXBP3, SYK, TACO1, TIMM23, TIMM50, TOMM20, TRAP1, TRIM21, TXNDC17, VDAC2, WDR18, WDR77, XPNPEP1, YWHAH, ZNF81
